Paper: PMC5411780
Gene lists read by software from the paper's tables and supplementary files (Rummagene). Names were converted to human gene symbols, whatever the organism studied; row order is not kept.

Column: supp_gr.207456.116_Supplemental_Table_S19.xlsx-Supplemental_Table_S19-Unnamed_14
Caption: Supplemental Material
Genes (663): FRK NOTCH2 RXRG SETX CEP44 PIGK ZNF16 CPN1 C1S SYNJ2 ATP7A OSBPL1A TEKT1 DOCK8 BCO1 METTL25B ZNF436 SLC26A6 ATP8B2 KIF19 SLC12A1 TLE1 TMEM50A FUT4 ZNF420 CAMTA2 AKAP9 CD46 CD163L1 TCEA1 E2F3 LRRC38 DERL3 PTGES3 CENPB CDKN1B CDH5 KLKB1 RSBN1 MBD6 GMCL1 KLK7 DOCK7 ELOVL3 EVL RNF114 ZMYM4 SMTN UAP1 CRYGB ZBED4 SLCO4C1 P2RY13 CRIP3 NKAIN1 TIGD4 MEGF10 HNF4A CAPN2 PNPLA6 GCM2 KCTD12 SLC25A16 ODF2 MUC6 NR5A2 EMP1 MN1 EPRS1 MAPK8IP1 BHLHE22 RASSF10 CBLN1 RTN2 WNT5A LFNG ENTPD8 ABCC12 PDE6H SAMD11 SOX3 PRDM1 KLHL12 TRIP13 DDAH1 TMED9 JRKL UCK1 ABHD16A GABRR1 GIMAP2 SLC25A5 COX6B1 GPR173 TM6SF1 CHRNA2 CALHM1 HELQ RDH10 MAPK9 OLIG3 HOXD11 GRK5 APCS ASB1 SLC11A2 DNAH8 ZNF256 USH2A ANO10 IL10RB IL23A MAPK1 CRYBA4 CHRM2 DHRS7C ESRP1 MYT1L MID2 RAB1B GADD45A ATP5PD SSTR1 BTAF1 CLIP2 GJA8 ATP10B TACR3 GDF5 SYNGR1 XBP1 ACOT12 GLRX2 MAFB ZFPM2 WWC2 PKNOX2 ADRA2B LRP1 NOG SEMA6A SPIN1 DLX1 CACNA1E KCTD1 APAF1 LIMS1 GABRA5 FOS UBQLN1 SKIDA1 NRBP1 PSD3 AP3B1 PIGO BCL6 NKX1-2 PPM1B SPATA16 CPE CDH11 SNX6 LRIG3 ZNF135 ZNF606 SLC25A6 SLC26A4 ZG16 PTPRS ACE2 G6PC1 MLNR SERPINB11 CNIH4 ZNF37A LPL RNF7 LRGUK BIRC5 CBR1 ANTKMT MT-ND4L HES2 BTBD3 PTPRK PACS1 UBAP1 TMEM200A GLP1R DLC1 EEF1A1 TSPAN5 GJB7 RO60 WASL CYFIP2 DOCK5 FBXL19 LATS2 VGF CER1 KLK15 LCAT DNM2 DCK TMEM167A STMN2 RALGDS RPL15 SCIN DEPDC1B SLC7A7 AMPD3 ADH1C PIM1 ADGRL2 KIF26B FAM53B HPCAL1 CLASP2 MSX1 SLC38A6 MICAL3 ZDHHC9 KCNQ5 ITGA8 TMC4 CYP8B1 RARS1 GTPBP10 NFKB1 SLC9A6 IRF4 TRIM71 NPHP4 CYP4F2 SYCE1 AURKB RPS6 MB NEUROD1 SYT11 TDRP SLC4A7 MYH4 DNAH7 ILK ABCA4 COPS6 ITGA3 AKT1 GDF2 SUGP2 WDPCP RPL27A SIX6 ENTR1 DLX5 GDF15 EIF4H LRRC1 UBALD1 PPP1R12C HNRNPAB SPTB SHC1 N4BP2 HOXC11 STXBP5 VWF RPGRIP1L AGAP3 ZNF585A RSPH10B LMF1 NT5C3A CARD14 BMS1 KIAA1755 ZNF358 EXOC3L1 PDE3A CREB1 CIMAP1B RPL24 GLRX EEF2 NPFFR2 LY86 FZD5 TNNT3 SLC34A2 NECAP2 STX12 CFH ABCC3 CYBA U2AF1L4 NR4A2 DDX17 NACC1 ALPK2 MAP2K6 SCN2A ZNF84 MPV17L2 ZBTB17 MORC3 ZNF814 MTMR7 POC1A SFRP4 KLHL20 TGIF1 CMKLR1 FTO SPOCD1 TBX19 CHEK2 KIF6 SLC17A7 CRYAB GJB1 TIMM17B TMEM14C KLF2 FNIP1 GOT1 LAMA3 FST MEX3C SLC39A6 FLNC ING4 ADGRA1 UQCRB TOP3B RANGAP1 SULT1E1 DYNC2LI1 TMBIM1 ZNF630 RPS8 RPL3 SCRT1 ZNF512 AVIL NEU3 DLEC1 GPR88 ADAMTSL1 IRF2BPL KCNMB2 ARL14EPL KHDRBS3 IFT122 TCF3 DSE ATF7 HS3ST3B1 HRH4 FOXM1 SLC6A17 MAPK14 NOVA2 ECT2L GAD1 INSIG2 HSP90AA1 FGF10 R3HCC1L SHISAL2B ITPKA MRPL58 WHRN TOB1 IGF2BP1 NMRAL1 SLC38A3 TNFRSF11B BST2 HIGD1A TSPAN33 DENND6A FOXC2 DNAAF1 PSPC1 ETNK2 IL1RN CHERP CELA2A HERC3 CACNA1G LPIN2 BIRC3 TAMALIN HSD17B12 BRPF1 KANK3 TNFAIP8 GANAB NUTM2G LRP8 LETM2 NISCH MOGAT2 SOX17 OTOL1 MANEA NR1D2 IFNL1 PCDHB15 APPL1 LY6G6F ZNF792 STK32B EHMT2 VPS33A MYO7A MCM4 RGS9 DOK1 TRIM2 IL17F FCGR2B NECAB1 PAPSS2 LAMA1 DUSP7 PDCD1 MTSS2 CASP3 MIEF1 QSOX1 PDIA2 DLX4 PTGER3 DPH3 ALDOC DHX8 INHBB OCA2 SREBF1 KRT27 KRT35 UBXN6 ZFP28 MYH2 MMP19 CELSR3 FGFR2 SEC16A ASAP2 ARHGEF2 RGS1 WDR5 RPH3A DDX42 RASSF5 ZNF287 GUCA1B CERKL ZNF292 ASB15 PITX1 DYNC1LI2 FYN PLXNB3 DDX31 SNX7 CLN3 NIPAL1 RAB3C NDST3 EPHA7 ZC3H12B TPH2 GNG12 SLC43A2 DSP GNAT1 KRT84 USP6NL BRD7 TRHR HAS3 SSNA1 FCGR3B MECP2 UPRT HAPLN1 GXYLT2 BTRC PYCR2 SPATA2L NLRC5 COL14A1 SFXN1 OTOG PLCXD2 TSPYL4 PTPRN ZNF263 CLDN2 MYOCD TBX18 GPRASP1 SACK1B ZC3H7A EMP2 YTHDF2 PKD1 TFAP2B CHML PCDH12 CNTN1 AKAP1 CSRNP3 RBL1 AMH PRUNE1 MARK2 TNNI2 ASGR2 MGST1 PLEKHG1 CD74 ZBTB18 DRG1 CLDN15 KCNJ2 TAS1R2 TMEM81 GYG1 MYLK2 CNTNAP4 PFN1 DDIT4 TESPA1 CA5B ZNF283 PPP2CA MTA2 CDK17 VCAN ADIPOQ PSMD7 RHOG ITPRIP NQO1 ELL2 WDR13 CHD7 FAM151B NKX6-3 NOD2 LMOD2 RRP1B SKIL B4GALNT4 TAF6L ZNF248 AARS1 ZNF418 PPM1E TRPM2 PLEKHF1 MRC1 RHOV OSGIN2 TRIM68 ATL1 SLC12A5 CYP11A1 PORCN ZNF7 METTL17 SPSB4 CHCHD2 IFNGR2 AP3S2 WDFY1 MEGF6 MLLT10 SERPINB1 ZBTB2 CBX8 G6PD CPSF6 PSMC1 MOB1B SAXO2 GLUD1 CPLX1 H3C6 TM7SF2 ATG4B WDR20 CARD10 GJA10 DNAH11 SLC17A4 FAM168A NLE1 ARPC1B HBP1 FABP4 C1QTNF6 GIPC2 KLK4 TFCP2L1 SDS GNB2 CMTM5 MROH7 TRIOBP ADGRA2 ZNF384 CD163 FBXL20 ZDHHC1 CNPY3 ADA2 TRIM6 TRAPPC6B SPON1 SOX9 PTCH1 CTBP2 AP2M1 SLC6A13 DAAM2 CAPN10 ZNF850 TRIM33 B4GALT2 MVB12B RDH12 ASIC1 ERG GPSM2 NLRC3 NSMF DMRTA1 PGBD1 ARHGDIA CAVIN2 MAPK12 KIAA0319 ATP2A2 TMC5 CYTH2 F2RL1 PTPRF MRM2 CD209 HAAO H2AZ1 PNMA1 ARRDC2 SCARA3 LTA4H FOXI1

Column: supp_gr.207456.116_Supplemental_Table_S19.xlsx-Supplemental_Table_S19-Unnamed_16
Caption: Supplemental Material
Genes (1166): AP3S1 OR5AC2 MANEAL PRC1 LOC102723407 CLASP1 NMRAL1 EMP1 LSM10 ITPRID2 CLEC4E NUTM2A SLC25A42 ZNF548 CEP44 OR9I1 TCF20 METTL25 SERPINB3 TARP LBR CENPB ZNF347 KLF2 B4GALNT3 GXYLT1 FUT7 N4BP2L1 CYBA H4C16 GRK6 MARK4 DYNC1LI1 DNLZ RECQL5 TMT1A WHRN FBXO47 LYPD2 G6PC1 SLC11A2 TMEM147 NAPRT CAPN10 PPP2R3C CYFIP1 NEU4 ATF1 SLC38A8 MYH1 MYO15B SCRIB RANGAP1 ADGRL3 KIF26A FLCN KLHDC1 CELA3B CBFB SH3BP4 CDH8 PXN PIBF1 CBLN1 F11 CHEK2 SPTBN4 MAPK8IP2 CFH RSPH1 DDIT4 FBXL15 CDKN1C ATP2A3 WDSUB1 CRYBG2 BTBD8 KCNQ2 ZBTB14 PRUNE2 AKAP17A NOG SULT6B1 MOGAT2 BRD9 ZMYM6 MRPL23 OR1J2 XPOT EIF3F BORCS5 MVB12A CDKL1 ETFBKMT MYOCD HFE TNFAIP2 GLDC LRRC26 C14orf180 ZNF324 C1S IL10RB MYO15A YES1 CDK18 TH MYT1 NUPR1 RRP1 HES5 MPHOSPH6 ZNF420 CYLD NKX6-2 FMN1 TMEM250 ERI3 PFN3 LOC102724652 ABCA5 LLGL1 DHRS7B ATP10A AJM1 E2F2 PLCXD1 IRS2 CD7 TMEM121 SPC24 CLDN15 CD320 YTHDC1 MRPL58 GLUD1 FAM221A YIPF4 KLK14 ZSCAN25 TIFAB ATP5F1C GDF15 DENND6B MUC5B RO60 GTPBP3 GJB4 ISYNA1 NEUROD6 NLRC5 TNFRSF13C TCAF2 LRIG2 ACOT2 CPSF6 HIGD1C YTHDF1 SMG6 PIRT C2CD4C MZF1 ZNF853 ZBED1 BRSK2 YAF2 PRODH KLK13 PACS2 OR6C4 WDR13 SLC25A5 CFAP44 HNF4G TMPPE AK2 SFRP4 RPL3 MAF TNFRSF6B KLK7 ZNF891 GRID2IP RPLP0 OR7A10 OR6B1 NPHP4 TM6SF2 CRYGN ZNF665 CLIP2 MT2A TIMM17A TMEM14C SYCE1 TOM1 UBE2D1 CYP11B2 CYP2J2 TBXA2R TRPM5 MYDGF ADH6 OR5AK2 URB1 RFX2 OR4C11 PPP2R3B OR7A17 TMEM164 RPS6 OR2T1 PLXNB2 SMIM3 IFNGR2 GOT1L1 IWS1 ADISSP SURF1 NKX1-1 ZBTB25 MEX3B OR2L13 ARRDC1 TFAP2E PSME3IP1 DOCK6 PSPC1 GCGR NAT14 COG5 SHISA7 ZNF446 DCXR GLRX2 EMD EPN1 UQCRH NOD2 ABCA2 GID4 PIEZO1 TRHR ING5 OR2L2 SACK1H MBLAC1 HS3ST6 UBQLN2 OR4A15 SLC9A8 ZIM2 RAI1 NOTUM SKI PDE6G CSRNP2 WTIP PAPSS1 ATG101 SERPINB4 TSR1 RPS24 OR4C6 MID2 PHF3 NEGR1 CIP2A POLQ RNF168 TRIM71 LY6G6C KIN MPV17 HDX NUP58 UCKL1 NEB SCRT1 GAD1 FABP4 ARHGDIA MVD OR2T2 RGS19 COX6B2 DBN1 EYA1 WDR53 UBE2E3 CCDC106 DDX5 FGF22 MAPK11 LMOD1 ANO2 FCGR3A ITPKB OR5V1 TMC6 CCDC184 TRIML1 OR7G2 PCP4 TCTA GSTM5 OR14J1 MAGEE2 TFCP2 CHML AADACL2 DYNC2LI1 ARHGEF4 OR52W1 TCEA2 CD74 METTL17 PSCA BEND5 OR1L4 TMEM50B SUB1 LRRC25 SPIN4 NKD2 FPGT-TNNI3K EPPK1 C7orf57 EHMT1 CIAO2A TRIM38 OR1L8 ZNF160 ZMYM3 ZC3H12A TERB1 PLEKHG1 OR4C12 CD163 PCDHB5 ATG4B CIMAP1D CRYBA1 AP4M1 EPOP RPL3L GSTM4 OR5AN1 TTN FNDC11 MORC4 SLA2 ADRM1 GADD45A SAXO1 RNF166 WWOX FEV BHLHE23 H2AC6 DNAH5 ZDHHC11 IPMK SYT4 TIGD1 LOC728392 CBR1 BANK1 KRT24 SPTBN1 FMN2 DHX33 OPHN1 CLEC2L OR1B1 ZC3H7B KCTD16 TRIM28 ADPGK NRBP2 DLX5 HEATR3 NQO2 SERPINB12 NECAB1 RGS13 TNNT3 PALD1 OR10G2 GPR101 PPP1R27 SULT1C3 OSBPL2 ASB12 NOL7 TIPE1 COL20A1 COPS6 BST2 SPTBN2 APCS NINJ1 LSM4 ATF2 DYNC1H1 ZNF304 NUP88 RALGDS VASP RAB5IF CHCHD2 KIF27 CLEC4D LPL COQ7 WDR44 TBXT IL38 USP6NL APLNR OR5D14 RARS1 GPR27 RPL10 C16orf46 TAF6 P4HB GPR157 CTU2 FAM53A MED22 NEUROG3 JSRP1 MGST1 TMEM238 C1QTNF8 VWA3B INTS15 RASSF9 SAYSD1 FOSB CCDC117 MAP4K5 ALDOA TEF DNAI7 MICAL2 ZNF362 CACNA1B UQCRB GJA10 DEPDC1 EEF1A1 CA5A PGBD2 ELOVL6 C1orf216 TGIF2 CYP8B1 BCO1 KLHL11 YRDC H6PD HERC6 KANSL3 TMEM184C POLRMT MYORG UBAP1L MLYCD ADGRE2 MPIG6B DDX10 RAP1GDS1 SKP1 MN1 AKT1 MB ADAMTSL1 OR1Q1 ASAP1 CEACAM1 OR7A5 CASKIN2 ATP6V0B C3orf80 OR4C46 GPR171 MIS12 TNNI2 SLC26A9 PRAME LY6G6F CHMP7 SOX8 RXRA OR1N1 SLC12A7 LY86 HEATR4 GABRA3 SURF4 OTOF PPP1R37 MAP2K3 RPAIN FOXG1 RASSF3 GSN GDF6 FZD8 SNX4 ITGA7 FLII IRF2BP2 FRAT2 SUGP1 NAALADL2 C1QBP KRT40 SLCO4A1 NCDN KANK2 ZNF510 FAAP20 IL36A LLGL2 FOXD1 FBXO45 LPIN2 DMRT3 PAXX PDIA2 CMTM3 ANKLE2 DLX6 NPBWR2 UAP1L1 ARHGEF28 NFAM1 ATP5PD B3GALNT2 TMEM179 CAP2 RPL28 GYG2 KCNQ1 CNTNAP3 PRORP NOL4 ALPK3 NR4A1 SAMD10 IPO11 SMCO1 HAPLN4 ZNF7 GSG1L FRMD3 HYDIN GJB2 ITPRIPL2 GJA8 SAPCD1 AFMID UCK2 SMIM23 CBS NPFFR2 IDUA EEF1A2 COLEC12 SREBF1 PPM1K GPS1 TMEM81 DLC1 WBP4 SLC17A9 DDX51 SPATA16 CHAMP1 NOTCH1 RBIS ASB14 TSPAN15 DMWD PLVAP MT-ND4L OR8S1 CMTM2 ZG16B OR2AK2 DDX41 MCPH1 TMEM11 SINHCAF SLC43A3 ZC3H18 PLEC RPH3AL NKPD1 RTN2 CENPN OTOL1 SLC7A6 TEDC1 CALHM3 OR5AU1 GIPC3 ERRFI1 MRPL41 RPGRIP1L EPHA10 MIEF2 ENDOU SRARP TICRR ZNF850 GCM2 AGAP2 OR2Z1 OSGIN1 AMN1 NPB OR2T29 SLC12A3 CAMTA1 KLK6 UBALD1 NECAP1 ATP8B4 MTSS2 SURF2 FAM151A SMIM10 TSPAN10 KMT5C GJB3 C1orf146 ADAM20 PCMTD2 ADA2 ZNF549 ZBTB42 HSD17B12 IFT122 GMEB2 ASIC2 ERG28 NECAB2 PKD1L2 SAPCD2 TRIQK APPL1 HBP1 OR1J4 TMEM35B BTBD6 GUCA1A OR4P4 MUC3A CHD9 GCSH SMARCAL1 DRG2 ITGAX GABRR3 CHTF8 IL11 CISD1 ACOT11 MAEA IL17C FOXD3 POLG2 OR52J3 U2AF1 FTO OCA2 WDPCP SHC2 ZNF564 CERK IL40 ADGRA1 C21orf58 HLA-DOB KRTAP3-2 BEAN1 KLK12 PIGK MOB2 RGS9 OR2V1 CARD9 SLC38A7 RHOG OR51I2 BEND3 CCDC7 WNT5B LAMA2 NTSR1 PTGES3L-AARSD1 ISL2 SLC34A3 UVSSA ARMCX4 KIAA0825 CTU1 LATS2 HSCB TIGD4 H2AZ1 DMBT1 KCNH5 EIF3C OR5AR1 PCDH20 ABCC11 ATP6AP1 TMC8 TDRP CDH5 CCDC134 PIM3 MEGF6 TOB2 PLEKHG4B ITGA6 SCN7A CCER2 DIDO1 SSNA1 HRH4 NFKB1 TBX6 UPF1 IFI6 DPH7 CLDN2 SECTM1 PSMC4 ETNK1 IRF4 IL36RN DMRT1 WDFY2 BEND7 SHKBP1 H2BC3 COX4I2 MCRIP1 ZNF773 OR52D1 CDCA8 GTF3C2 MGAM HOXC11 PDE3A RSBN1L C1QC CTBP1 OPA3 TSPAN32 SLC17A2 CD46 LGALS3BP RPL24 ZNF483 ST3GAL6 DPH3 INHBB GLRX CYTH3 SIX3 TMEM60 MAPK15 ARC CFAP54 OR2AP1 ZBTB5 OR2T27 PPM1N COX14 CNEP1R1 TRMT44 PCNT MMP28 MSI2 MRPL51 TRAPPC10 TAS1R2 UBE2S PGBDF PCDHB3 JUND SLC25A6 DNAH14 DDA1 ZMYM1 STMN3 CELSR2 ZFPM1 SOX18 THOC5 LAMA5 REPIN1 ZNF654 PPP1R9A KRT80 RTP4 PLEKHF2 RAB12 HMG20B SULT1E1 PHF5A PLD6 L3HYPDH PTPRN2 TRIM16 SBK3 ZNF683 OR52M1 CLTRN FSTL1 OR5L1 CARD11 ATP11A EXOC3L4 STKLD1 ADGRA3 ELL TP53BP1 AMH PRR7 H2AC17 ZNF772 NODAL FGFRL1 H2AC8 PTP4A3 TRIP13 RFNG SPSB1 MYLK3 DUSP8 GPATCH2 MPRIP CYP4F2 RNF126 TTF1 UTS2R EEF2 SPON2 KRT7 GBGT1 NSMF SMTNL1 IGF2BP3 MTA1 SURF6 PUF60 INSIG2 VPREB1 METTL4 VGF TMT1B ARHGAP15 GNB1 SEC16A CRYBA2 CHRM2 KIAA0319L OR2T5 RNPEP FCGR2B DDAH2 ABHD16B LYNX1 ARPC1B GNG12 GPSM1 PTPRQ CNIH4 SRR HEATR6 LMF1 CYP19A1 GRINA CASP7 MROH5 SLC6A16 CNPY4 NRG2 ATP7B ATPSCKMT EIF3B FAM168B GJB6 H3C12 APOLD1 DRC3 SNRPB2 CRYGC MRM2 SNX6 SNAPC4 ZNF84 OR5A1 TRIM56 AIRIM ZNF599 PTK6 KLHL36 TACR1 PNPLA7 IL23A AKAP1 IL1RN PLA2G15 UCN DERL2 CYP4F3 RPL27A GIMAP5 DUS1L HAAO SIVA1 PDCD1 CBX6 OR4F3 NR5A2 SPATA2 CPZ SERPINB13 OR10Z1 ODF2 RASD2 PIGG OR2B2 TOP3A ZNF264 KLK9 LETMD1 TFAP4 CPLX2 KCNJ18 SLC4A10 OR4C45 SHISA4 USP17L22 LRP2 U2AF2 DTYMK PCDHAC1 SFXN3 OR4F15 WAS STK11IP ECT2 VOPP1 HSP90AA1 SHISAL2A NT5C3B C1QTNF9 EIF4B BRD1 AP3B1 ZNF331 TANGO6 OR10P1 KCNMB4 GPR88 AMPD2 MANSC1 KLK5 DOK3 P2RY8 ENTPD2 INPP5E PORCN RIOX2 TMEM200C CYP4X1 JKAMP CLN3 SRMS MTG2 PRELID3A OR10W1 DNM3 PKNOX1 ZNF550 ZBTB45 OR4A47 SKIC3 RNF112 DSEL NPDC1 PPP4C NACC2 ADAMTS12 RAB1B MBD4 RPS8 KCTD15 STK32A CREBL2 NADK ZDHHC14 PYCR1 VPS33B DOC2B NKAIN4 FGFR3 TRPC7 SAMD11 HRH3 TLCD2 SLC6A11 PGPEP1 CACNA1H CHRNA4 MTMR6 PMP22 TLE5 VWF GMCL1 DPH2 SERHL2 DNAH17 AURKC KIF9 PTCH2 OR1E1 SYNGR2 ASPSCR1 TSPYL5 PITX1 ADGRB1 ITPRIPL1 ZNF140 ZNF444 TSNARE1 LRRC58 OR2T8 PNMA5 BIRC7 TCF4 QSOX2 TK1 XG GNAT2 PCDH18 ZNF17 C1orf116 FLNA C1orf122 RNF187 CNTN2 ZNF512B KLHL27 LRRC45 PIGW DLX4 MRGPRF GTPBP6 USH2A ZNF699 THEM6 ZNF658 NDST1 ABHD8 OR10A7 PGAP2 RDH10 MBD5 SEMA6B RPS14 OR52B4 FBXL14 MCM7 TK2 RPL15 ASPG TIGD5 TMED9 NIPA1 TRAPPC6A HAS3 IFNL1 MAPK13 PPDPF DOCK1 AARSD1 OR2H2 PSD4 ESRP2 CELSR1 OR5H2 CRIP1 CAPN8 TEKT4 XBP1 CER1 FNIP2 OR1J1 FSTL3 ZNF3 LOC102724560 ALPI SLC7A6OS C17orf58 OR2V2 NOVA1 RBX1 RDH13 SNAI3 MSX2 MUC5AC RCOR2 MYH8 MTRES1 SLC39A10 BYSL ZMPSTE24 HPCAL1 OR11A1 WWC1 SLC17A3 MYH4 CFHR2 CRIP2 CARD10 TMEM167A NCAN RBL2 KLHL10 ABO ANO8 GSTM1 SOX1 NIPA2 AURKAIP1 CAVIN1 OR7C1 TMEM94 DUSP22 R3HCC1 FBXW11 SCAPER ZMYND19 RHOU PSMB5 TSEN54 MARS2 KHDRBS2 ASMTL MYO7B CYP3A4 MLLT6 NUDCD1 ARL14EP NR1D1

Column: supp_gr.207456.116_Supplemental_Table_S19.xlsx-Supplemental_Table_S19-Unnamed_20
Caption: Supplemental Material
Genes (1019): DNAH17 ITGAD VPS33B NSMF GSG1L ELL OR7G3 SLC12A7 RPS14 CENPN IL17C RPH3AL YES1 SMIM3 TMC6 LSM4 KCNQ2 MYO15A CNTNAP3 GDF6 SACK1H DHX8 TIMM17A ZBTB14 HPCAL1 CNTN2 NPB WDR13 PFN3 N4BP2L1 MTA3 DSEL USP17L5 FBXO47 HRH3 NOL4 CAPN10 ENDOU GTPBP3 BEAN1 CIP2A SPTBN4 ZFP90 CLEC2L CREBL2 GUCA1A EIF3CL COG5 TNFRSF6B ITGA7 GTPBP6 ATG4B TH PSCA SLCO4A1 DOCK6 ZDHHC11B TMEM179 NR5A2 SMIM23 L3HYPDH TAS1R2 OR6B1 UCN H2AZ1 ITPRIPL2 SHC2 PCDHA13 MBLAC1 CLN3 PSME3IP1 MLYCD NUPR1 DGCR6L LY6G6C LRRC58 ING5 FGFR3 WBP4 CCDC106 MSI2 OR2V1 CSRNP2 DMRT3 SMG6 UBE2E3 PMP22 CIAO2A NECAB3 CELSR1 KRT80 NEU4 NRG2 CNEP1R1 SSNA1 DLX4 KLK5 HES5 ATP5F1C SNX4 RIOX2 YIPF4 CDH11 KLK9 NINJ1 MPRIP OR52W1 MAEA PLEKHG1 AK2 PTK6 PTPRQ RRP1 SYNGR2 IRF4 MIEF1 KANSL3 B4GALNT3 LRRC26 BIRC7 OPA3 CYFIP1 ATP5PD PIGW XPOT CBR1 METTL4 MEGF6 MB CHD9 PRC1 SLC34A3 NEB OR10A7 MT-ND4L MYDGF OR5A1 PPP1R37 RGS19 MYH4 ANO2 SNAPC4 SURF4 KLHL36 IFNGR2 GLRX CRYBG2 KANK2 NDST1 MLLT6 G6PC1 ALPI ZNF248 ARHGDIA NKX1-2 STMN3 ISYNA1 PAPSS1 GPATCH2 EIF3F OR5L1 PLXNB2 GCM2 EIF3B APOLD1 NLRC5 RTP4 OSGIN1 SMCO1 PCNT SPSB1 NOTUM EEF1A1 CHAMP1 MED22 PCDHB15 GRINA PSMC4 ENTPD2 U2AF1 MMP28 IL23A HAS3 TMEM81 PCDH20 ASIC2 ARMCX4 CPZ BEND5 MVD CMTM2 DYNC2LI1 LRIG2 RNF126 ITPRIPL1 ATF2 KLK6 MBD5 WWC1 KIN SMTNL1 KLK7 OR1Q1 PIGK COLEC12 FLII SCRIB GCGR CELA3B NKAIN3 EPPK1 GPR157 UCKL1 RSPH1 MPHOSPH6 DHRS7B NT5C3B AURKB LLGL1 ARPC1B SRMS CDKL1 PACS2 SULT1E1 MGAM GOT1L1 CISD1 ZNF853 OR4C46 RHOU ZNF268 ABCA2 RAB12 RPL15 WNT5B SFRP4 OR1J1 MICAL2 SURF1 MARK3 RHOG RDH13 DDIT4 SURF2 APCS SREBF1 SULT6B1 IL36A PITX1 POLG2 KIAA1755 ZFPM1 OR2T11 C2CD4C IGLL1 ZMYM1 TRIM71 CER1 WTIP NKPD1 HYDIN METTL17 RASSF3 TSEN54 RFNG HEATR4 SHKBP1 CD163 FABP4 MYO7B MYH1 ERRFI1 KLHL11 TMEM147 ANO8 U2AF2 NRBP2 PPP1R9A MAPK15 SCRT1 PHF3 ATP6AP1 ZBTB42 MAGEE2 SLC17A3 BYSL EEF2 YTHDC1 TMEM164 OR10P1 DPH3 NOG PIGG RPAIN ARHGEF4 GXYLT1 MAPK13 DUS1L GDF15 UBE2S TIFAB CDK18 NPBWR2 DTYMK ZNF263 ATP2A3 HFE DERL2 GID4 MRPL23 ASB12 ZNF512B CLDN15 IRF2BP2 PLA2G15 RNF168 CEP44 DRC3 RPLP0 COQ7 CACNA1B MAF DYNC1LI1 ABO PRELID3A PPP4C KIF27 OPHN1 ASAP1 TTF1 TTN E2F2 FSTL3 CDKN1C INHBB TMEM184C CHRM2 SPATA16 ADRM1 FRAT2 C1S TMPPE PPP1R27 CLEC4E TCF20 DMWD RNF166 SFPQ CA5A ADGRA1 CASP7 PCMTD2 IL11 ATG101 PHF5A LSM10 IGF2BP3 SPTBN1 PYCR1 TNNI3K TICRR TMEM35B ANKLE2 PTP4A3 CENPB CARD11 THOC5 CRYBA2 FOSB ARHGEF28 SLC39A10 ZNF446 MUC5AC CARD10 ZNF444 TM6SF2 GIPC3 CPSF6 CD74 AKT1 ZDHHC14 JSRP1 GNG12 PDIA2 NEUROD6 DOK3 GRK6 INSIG2 CLTRN FZD8 AFMID TSPAN10 TNNI2 NFKB1 ADGRL3 SAPCD2 ADGRA3 CBX6 CIMAP1D ADH6 SLC12A3 ASPSCR1 RAB1B PNMA5 SNAI3 MYLK3 CCDC117 GIMAP5 CFAP54 ZNF140 CBS AP3S1 MYOCD SNRPB2 TRPC7 CRYGC DYNC1H1 ADPGK OR2T4 TOP3A TNNT3 KLHL27 EIF4B RCOR2 NODAL PPM1K MN1 MCM7 ADA2 ECT2 SPC24 MPV17 POLRMT TOM1 BTBD6 AURKAIP1 SNX5 KIAA0319L SLC25A42 SERHL2 LPL MRPL58 TLCD2 ZNF548 WDSUB1 RPL3 TMT1B GJB4 CAMTA1 TMEM167A CHML LPIN2 DPH2 SCAPER BORCS5 PGAP2 ZBTB25 SLC7A6OS RANGAP1 ARHGAP15 IL38 ZCRB1 SBK3 WDR53 EPHA10 TRPM5 C1QBP CRYAA STK32A AARSD1 LYPD2 URB1 RBX1 TCEA2 RAP1GDS1 CERK GJB6 DLX5 HOXC11 CTU2 BRD1 GPSM1 KCTD16 IDUA SOX8 TRAPPC10 KIAA0825 LAMA5 AMN1 SERPINB12 RSBN1L NTSR1 GYG2 ST3GAL6 LYNX1 ARRDC1 GLDC TMEM11 ZNF324 DCXR MCRIP1 YTHDF1 SRR TP53BP1 ZMPSTE24 GCSH SFXN3 NEUROG3 MOB2 LLGL2 ESRP2 DPH7 PRORP PPP2R3B PXN TOB2 PORCN DDX51 SPTBN2 CDCA8 RASSF9 METTL25 TNFAIP2 IPO11 ATP11A PRR33 MVB12A MARS2 FAM168B GABRA3 TMEM14C FLCN SLC6A11 MIS12 HSCB KRT24 WDPCP OR5D14 SAMD10 GNAT2 PDCD1 RPL3L KCNMB4 TMEM200C SLA2 TEF VWF AADACL2 IFT122 SINHCAF TRIM16 ZNF304 ZIM2 NUP58 GPR27 FGF22 P4HB ZMYM3 USP6NL RFX2 RPL27A GPR101 TRAPPC6A NQO2 RNF112 LRRC25 H2BC3 DEPDC1 DDA1 SPON2 CRYGN NR4A1 CYLD NCAN TRIM28 TRIQK ATP10A ZNF420 CYP3A4 ALPK3 KLK12 TBX6 SKP1 PTGIS RPL24 KCTD15 MAPK11 FCGR3A TRIP13 MRPL51 SH3BP4 HNF4G CRYBA1 GPR171 KMT5C CYP11B1 LBR UQCRB STK11IP PCP4 NOVA1 MID2 DOC2B MTSS2 OR2V2 ABCC11 PKD1L2 KLHL10 UQCRH OR14J1 YRDC PLCXD1 CARD9 PGPEP1 RPS6 DLX6 LRRC45 NIPA2 IL1RN ZNF3 PLD6 KIF26A TRIM56 ITPKB EEF1A2 EMP1 IWS1 COX14 CYBA CRIP2 FMN2 MBD4 TMED9 BANK1 JKAMP TBXA2R ELOVL6 OCA2 FTO PRR7 SLC17A9 DIDO1 ZMYM6 SOX1 MAP2K3 IL36RN GLRX2 FGFRL1 TIGD4 FBXL14 AMPD2 TRIM38 QSOX2 EXOC3L4 AP3B1 MYT1 UPF1 KLK13 DNLZ COPS6 MRPL41 C1QTNF8 CCER2 TCTA MCPH1 NAALADL2 FOXG1 NOL7 AMH COX4I2 WDR44 ATF1 TANGO6 GPS1 HRH4 ASB14 MEX3B RPL28 LMF1 MT1A SLC43A3 ADGRB1 FOXD3 RARS1 PRODH FNIP2 SIX3 H2AC6 TSPAN15 ZNF891 UTS2R ABHD8 RO60 DDX5 ALDOA NPDC1 MYH8 CHMP7 GJA8 ADAMTS12 NPHP4 SLC26A9 DNAI7 KLHDC1 DDX41 HEATR3 FEV P2RY8 CD320 NEGR1 FBXO45 ITGA6 RTN2 NMRAL1 OR8S1 MGST1 ACOT2 PLEKHF2 CMTM3 CFH HMG20B NOD2 KLF2 UBE2D1 VASP STKLD1 TEKT4 ATP7B TGIF2 KCNJ12 TSPYL5 TK1 PUF60 UAP1L1 PIRT FCGR2A ZNF772 OR2T2 NIPA1 EHMT1 KRTAP3-3 LETMD1 PGBD2 LGALS3BP TIPE1 NADK TERB1 MORC4 TMEM94 SMARCAL1 MUC5B SAMD11 SLC9A8 SUGP1 IFI6 RECQL5 COL20A1 BCO1 SLC7A6 FAM53A BRSK2 KCNQ1 TRHR ZNF550 MRGPRF ITPRID2 TACR1 DNM3 RXRA RPS8 ZNF287 NUP88 NCDN ZNF683 UBALD1 SUB1 KCNH5 HS3ST6 VGF CACNA1H ISL2 BRD9 MAP4K5 MANSC1 XBP1 KLK14 CHEK2 DUSP22 SPIN4 TLE5 CLIP2 WHRN MRM2 PPP2R3C DDX10 F11 OR2AP1 SMIM10 PKNOX1 CNTNAP4 CHCHD2 ZC3H12A SHISAL2A PIM3 HEATR6 NACC2 FUT7 SYT4 ARC HERC6 GRID2IP GMEB2 CAVIN1 WAS JUND NKD2 IL10RB SAPCD1 KHDRBS2 HAPLN4 PIBF1 DOCK1 SCN7A SEC16A CLDN2 RPGRIP1L CPLX2 CTBP1 RAI1 EMD MZF1 PPDPF NECAP1 ZNF331 IPMK OR1B1 ZBED1 CELSR2 SPATA2 USH2A APLNR CYP19A1 CCDC134 TK2 SAXO1 AGAP2 GLUD1 PDE6G NUDCD1 DDAH2 CLASP1 ASPG UBAP1L RGS13 HBP1 CHRNA4 XG NECAB2 CD46 SLC17A2 OTOF ERI3 NFAM1 TSR1 FRMD3 FOXD2 UCK2 DBN1 APPL1 ATP8B4 PSMB5 GADD45A CHTF8 R3HCC1 SLC38A8 LATS2 FAM221A NAPRT PALD1 RGS9 MTMR6 PSD4 ZMYND19 ETNK1 KRT40 TFCP2 LY86 DNAH14 TMEM50B DRG2 GJB2 IRS2 TMC8 SIVA1 ETFBKMT OSBPL2 PIEZO1 PNPLA7 RASD2 OR5AU1 NPFFR2 H6PD DENND6B ATPSCKMT CAPN2 FBXW11 ZBTB5 GSTM1 LRP2 THEM6 CLEC4D SLC38A7 TRIML1 NAT14 GPR88 ASMTL ZC3H18 DUSP8 TDRP KIF9 TAF6 BEND7 LY6G6F B3GALNT2 ZBTB45 PTPRN2 DNAH5 VWA3B ARL14EP BTBD8 NOTCH1 EYA1 MANEAL UBQLN2 CRIP1 GABRR3 MTG2 CASKIN2 ADAMTSL1 AKAP1 SHISA7 RNF187 HAAO TNFRSF13C MAPK8IP2 SYCE1 CD7 UVSSA SLC11A2 POLQ WWOX PDE3A CCDC7 SLC4A10 SAYSD1 ACOT12 SEMA6B ABHD16B BEND3 MSX2 SHISA4 TSPAN32 ZC3H7B RNPEP RPS24 SKIC3 CDH5 SOX18 GJB3 REPIN1 TIGD5 CNPY4 CCDC184 ZNF654 SKI TFAP2E ATP6V0B PRUNE2 GNB1 KRT7 HSP90AA1 CAP2 TFAP4 SLC25A6 ODF2 TBXT AP4M1 PPM1N RDH10 HIGD1C CYTH3 CNIH4 INPP5E OR1J2 TMEM60 TRMT44 ZNF599 GTF3C2 NR1D1 RBL2 ZNF362 CBFB ZNF419 ABCA5 PTCH2 FLNA PLVAP GSN COX6B2 PCDH18 WDFY2 BHLHE23 TCAF2 VOPP1 TSNARE1 SURF6 CFAP44 OR51I2 TCF4

Column: supp_gr.207456.116_Supplemental_Table_S12.xlsx-Supplemental_Table_S12-Unnamed_8
Caption: Supplemental Material
Genes (131): PAK1 TYRP1 CORIN DYRK1A SLC1A6 PIK3R4 TEX11 GASK1B UBASH3B ANGPT2 UNC5A NR0B1 SERPINB2 IL17A SLC52A3 NIBAN1 CHL1 GBP6 RPRD1A AFG2A MAP2K2 FBLN5 ATR LTF ENOX2 CLVS1 NAA15 RFX3 LMX1A QKI JADE1 TTC17 LRPAP1 PPME1 UBE2K MNDA GABRA2 WDFY3 KATNAL1 FSCB PRKAG2 NMD3 NOSTRIN CFAP95 OR8D4 UTRN VSIG10 BTBD9 EYA3 HNMT GMPS B3GLCT ABCC4 KIF16B MYADM GKAP1 LCMT1 NEO1 SRSF3 DENND11 POP4 LDLRAD4 SPTLC1 PTAR1 INTS9 OR11L1 SPOCK3 PRR16 ZFHX4 SLC14A2 CABCOCO1 PIWIL1 TPGS2 CLDN18 ADD3 MID1 CWH43 PUS7L IRAK3 CCDC160 MAGI1 OR3A1 ZDHHC14 TANC2 OR1J4 ANK3 AKAP6 ZPBP MRPL51 TUBGCP4 CHD1 DCT HIP1 SLC17A6 ACSL6 SORCS1 CPEB2 PDE1A LRRC1 LARS1 TBCA LHFPL1 OR5K3 EMSY SMC3 TTC21B CCDC150 KCNT2 KHDRBS2 DSG4 DTD1 RALGPS1 ABLIM1 COG6 PLD1 SATB2 CYRIA OR6C68 SOX30 CEP120 ALB MECOM FRMD1 OR4K2 FAM13C CHDH PAMR1 PDE6A PEX2 PPP1R17 RAB11FIP4

Column: supp_gr.207456.116_Supplemental_Table_S10.xlsx-Supplemental_Table_S10-Unnamed_19
Caption: Supplemental Material
Genes (1093): NKX3-2 SMG5 DCAF5 ELF1 ALDH5A1 PRKD2 CACNA1G ZBED11 PLEKHH1 COL18A1 FIGNL1 DNAJC28 DKC1 KANK4 MPHOSPH9 TRRAP IL21R ACACA PLXDC1 CASTOR2 LRRC27 ZNF831 TFIP11 APOB CELF4 TMEM33 PPFIA3 ADCY4 SALL1 MGAT5 MPHOSPH6 CCDC9 CPEB3 AGMO OR56A5 AADACL4 RORB SLFN13 ABI3BP FANCD2 STIP1 ZNF281 OR6C6 OOEP MICAL3 IQGAP2 DGLUCY BPIFA1 STK26 FARP1 SLIT2 IL6ST SLC12A5 BSN TMEM54 BTBD17 ENPP3 PAX8 RBM33 TRPM6 DTHD1 TIMM50 LIMA1 TOGARAM2 DMRT1 ZNF395 ALPK2 TAS1R1 FSD2 SENP5 RBBP8 CHERP SNCAIP TLCD3B DCAF6 RAD50 NFXL1 CENPP SALL3 PMS2 SDK1 SGO2 IL2RB CD302 CX3CL1 PROSER3 PTCD2 BANK1 NRBF2 NPM2 ETNPPL PRDX1 C18orf21 MED12 GSDMB FAM184B UBE2B ZNF12 SETD1B ZNF236 CNTLN SERPINE3 SMCO2 NR4A3 FBXO32 ABHD4 TMTC1 B4GALNT1 PERM1 SFMBT1 TBC1D31 RPL5 USP38 SLC4A5 ATP10B OVCH1 INSYN1 WDR55 TRAT1 CLIP4 PCOLCE2 C1orf167 SLC4A1AP TRAFD1 OPN5 SCN3A MAP1A UBQLN3 BMP6 RHBDL1 ODF2L MAPRE3 NSD3 ZKSCAN5 PNPO USP35 CACNA1I MYBPHL SOD3 PIK3C2A MS4A4E HOXA4 SPARCL1 C3orf49 CHML HMX1 OR52N4 MEX3A GRB7 DHRS9 LETM1 KIAA0513 CEP126 PGP NT5C DLC1 SMARCC1 ME2 CKAP5 TOP2B NUTM1 SH3PXD2B FSHB IRAK1 METTL16 MATN4 EQTN IGSF22 PDE8A MYH7 OR10J1 MS4A6E GPR108 ACIN1 CFAP251 ADGRF4 TMEM70 ZFP36L2 JMJD8 AFG3L2 TSPOAP1 RAPH1 ZCCHC2 ULK4 PRKCD TRPV2 EPRS1 CDK5RAP3 OR5A2 DLGAP4 HIVEP1 ADAM33 INPP5D NCAM2 TLE2 NEK4 HP1BP3 KIAA0232 QPCT SLC16A1 AGRN PNKD ADCY3 FREM2 SACK1A SLC27A6 ADAMTS20 FKBP6 DPYSL4 CCDC40 RREB1 GAPVD1 DNAJC3 FAT2 NCSTN SLC41A3 MAGEL2 SNX32 NEK5 MTNAP1 KCNK4 ENOX1 TSHZ3 PRDM16 CITED4 SLC52A3 PLCB1 KMO INTS2 PAGR1 DNAJC27 IL4R CDC14A TRMT10A HDLBP CACNA2D2 SOWAHB SPATA31E1 PLA2G2A C16orf95 CTHRC1 SCN10A SGSM1 COL1A2 EXOSC8 ZNF181 DUX4 MTR PSMA5 C12orf71 NIPAL4 AGL EPG5 TRAPPC12 GBE1 HACE1 ZNF606 DGKZ TTL LAMB2 MROH6 HBS1L DRC11 IRF8 RIGI PDZK1 PANK1 TG MTHFD1 PODXL KIAA0930 KTN1 ZMYND8 FAM135B CCDC92 CENPT XRCC3 CCDC149 KIAA1143 SGSM3 KLHL23 LAIR1 SCAF8 SETD2 SOX21 HELZ2 SELENOP IL11RA DOCK9 H3C8 DRC10 OR11H2 E2F3 FIG4 ENPP6 LAMA3 COLQ RORA GARNL3 LDHB SYNE1 RPA1 THEMIS2 PLEKHM3 CPLX1 ITGB6 CDH19 FYCO1 GLI3 ADCK2 NR5A1 ZFHX4 GATAD1 PRMT2IP MOGAT1 CCND3 KCNH7 TDRD10 TMEM71 RAB36 RNF8 FZD9 CEP350 FRYL CPLANE2 CCNB3 ARHGAP5 WDR33 KALRN RAB3IP SUFU CYP2J2 SCAMP3 IAPP SACK1D C1GALT1C1 HTATSF1 PAX1 CRLF1 BNIP3 VANGL2 DDX31 FBXO17 ZNF740 UBE2O LRTM3 TESPA1 GJD4 SACK1F AVIL PLXNA2 LRP4 NPTXR DIPK2A FBH1 PSMG1 AZIN2 BSCL2 TAAR9 SLC35A5 ARL13A NAV3 CUEDC1 PIK3R4 DHX34 COL16A1 BHLHA15 OPTC CCDC63 HNF1A SURF6 TLN1 SPMIP8 PPP2R2B CMYA5 SMPDL3B STX1B PHC1 DENND4A SLC1A3 SLF1 GLE1 SLC2A10 PRKX APOF SI FAT3 OR10A2 POMC PIWIL4 FSD1L SLTM WDFY3 TTC3 DCAF10 HHLA1 POM121C RPSA RPS17 NUP153 EEF1D ZCWPW1 NOPCHAP1 AKAP9 ABCB11 EVA1A PHACTR3 OBSL1 SP110 EHBP1L1 DRGX DLG4 VWCE CDK11B GPR6 SOBP NKX2-8 PRKCH ELFN1 NEK8 TRIOBP RLBP1 SZT2 RTL5 MYO18B SPATA31G1 KDM6A ITIH3 ZBTB21 SCAF4 MYO18A FPGS AGPS SH3RF1 ZC3H6 REDIC1 CHUK B3GAT2 POLR1A PYURF HMGXB3 PFKFB2 RAET1E KLHL18 ADAMTS1 SPINK5 ZNF562 OR5AP2 PNPLA6 HUNK SYNJ2 DEPDC1B OR5L1 SVBP NKX2-4 CHGA LMBRD1 MTMR1 SCLY CARNS1 AEBP2 PACC1 PPP1R8 PKN3 HLA-A PRICKLE1 CLEC4F DHX37 CDC26 ZC3H4 KRT81 GPR161 STK31 MELTF CEP43 EFCAB13 FSIP2 ABCG1 STAT2 DCHS2 HTR3C SALL2 VRTN LOXL1 WASF2 NFASC RPS6KA1 RAP1GAP DCSTAMP GK5 SLC10A5 METTL18 RELN MR1 THOP1 ROBO2 OLFM2 CRP UGT3A1 UBE2U CNKSR1 LRRC4 CCT6A RIMBP2 GGA2 CFAP36 UIMC1 MS4A14 PPP1R18 ITGB4 WNT8A ABITRAM NCOA7 ELAC1 WDR43 DMP1 KLF11 TCP11L1 PHF20L1 ZNF703 UBQLN1 NDOR1 IRX6 ETS1 YWHAE GSX1 TMEM131 CEP104 PBLD GSE1 TTLL12 TNN KIF26B EMILIN3 LINS1 SELP BCAR1 ASTN2 MSH3 MPDZ RET SH3RF2 WDR59 E2F8 KRT77 DEAF1 MVP NFE2L2 PLOD1 PARP14 TDG KIF14 TPT1 WDR90 TAB2 P4HA3 WDR19 DNAJC13 FAU C6orf52 CCDC136 ODAD2 NINL HTR1E STAMBPL1 KIF25 TGFB2 SHROOM3 RCHY1 TBC1D3L HEATR1 HUS1 FAM47E-STBD1 SFTPA2 CDH4 THG1L DCT LSM11 FRAS1 INHA TRIM46 SEC22A FBRSL1 ATF7IP2 DEFB110 HBB ADAM7 MN1 FASTKD3 SIK3 DGKH CAMK1G AIRE NKX2-6 DIAPH1 CLCN3 PPP1R12B NKX1-2 RESF1 TMEM87A ZNF180 TYW1B DENND11 ZNF572 SYNE4 OIT3 CD163L1 DCTN2 NUDT17 NEB RAD9B CHD7 PLPP3 TRIM59 SLIT1 SSC4D SERPINE2 CRTAC1 HYAL1 PPP6R3 CHRM4 IGF2BP1 ABCC2 ATP1B3 FUCA2 AFDN LMBR1 EFHC2 BRI3BP GPRIN3 DLEU7 EPS8L1 IQSEC3 CHPF MLIP MOB3C TMCC1 SPOCD1 OTOA PTPRJ SHROOM2 CLINT1 RNGTT BEX3 SEMA4D DDX60 GAS2L3 OR2T5 RNF6 ATF4 DEPDC4 CECR2 ADH1A C2orf78 BMP2K PKHD1 UNC5D UPK3B ATRNL1 RDH16 PON1 DSCAM HIP1R SLC39A6 ADAMTS4 NOSTRIN FHIP1A MGAT3 ZNF622 RASA2 ASAP2 GBP6 C9orf85 ACADVL DMRT2 MRC1 PRRT4 EPB41L4A RBM23 SPATC1 WDFY4 DUSP7 UBXN1 TRAF2 ASPH SPTY2D1 LIPN EIF5 GPR179 ZNF316 HPF1 MINK1 ZMYND10 SCN4A ZCCHC17 LNPEP PIBF1 SMOC1 MUSK AHI1 SUCLG1 FIZ1 E4F1 ANKRD6 PLA2G2C BAZ2A KRT1 KPRP PCNX3 SDHA ROS1 CRACR2B KDM3B FAM8A1 PLK5 DRC9 GPC1 BATF3 NUDC CCDC57 KIF17 RAB9A ABCB8 RMDN3 UBE2Z TNRC6B FAM193A GNPTAB S100PBP ALG1L2 PLEKHG3 TFPT SPINDOC GJD3 RAB40C CDT1 UBR4 HMGB2 FITM1 ENGASE MCF2 DENND1B STON2 REPS2 GRIA1 ITGA8 AKR1C1 MBD6 TNFRSF11A SLC16A3 GAK AXIN2 FANCM SIM1 PDZD2 CPA6 UNC5C OMA1 SLC4A7 SYCP1 TTPAL C3 RPL17 ERV3-1 TMEM38B TENM4 UBOX5 MAP7D3 SLC25A32 PCSK1N ESF1 ANKRD26 SLC16A6 MRTO4 CD83 PPP1R2 PKP2 ZNF629 KIF12 KIFC3 AGK CORIN BASP1 B4GALT2 GLT6D1 CORO1B TRHR BLM FH QSER1 RBP3 SERTAD4 STOML2 PPP1CC CIDEA GRSF1 HIF3A INTS3 PRUNE2 BRD7 RPLP1 MTMR9 CLPTM1 ABHD3 MDC1 TIAL1 TDRD9 NFE2L3 CKAP4 SUPT6H ALOX5 SPIRE2 PNLIPRP2 KTI12 CACNA1E ZAN HTR5A UQCC3 CASP8AP2 OAS2 SERTAD1 RP1L1 NUP205 RINL PRR23E CBX8 TAS2R40 GFRA2 PAPPA PROSER1 ELK1 SCN8A GPHN BMPR1B KNDC1 ATP13A4 LIX1L KCNA6 LAS1L CCR4 CEP295 KRT28 ZNF790 CYP2A6 MROH2A GRIP1 FNDC1 DLEC1 CACNB3 SULT1A2 CASP8 LAMC1 COL4A4 TYRO3 PSMA1 SLC6A3 ACTN1 PPP5C NHSL2 EMC1 GDF7 MARK1 GPR142 RCC1L PPP3CA PIK3R6 ENTHD1 STARD9 MICAL2 RAB17 OTUD4 BCAT1 TTC21A TBC1D8 RTN4RL1 KRT23 SRRM4 WDR6 OGDHL MTRR IFT140 PHLDA3 OR4A47 RPH3A NEK2 ALKBH2 PPTC7 NASP GPR137B RIPK2 AFF1 MYO7A ZIC5 KIF3C BICRA DDX56 ZNF467 HAPLN2 TAF6L IL20 SRPRB PLCH2 COL7A1 OSBP2 HECTD1 CDH22 TRIM34 DNAH10 WASHC3 HCN4 GPCPD1 FCHSD2 KRIT1 DNPEP MICOS10-NBL1 IYD NUCLEOLIN GGN ADRA2C TSPO2 LILRA4 QTMAN GALP TSPYL2 JAK2 CBLL1 GANC EFCAB6 TIGD3 LTBP3 DUSP21 LMTK1 ZRANB3 DOCK11 MARVELD2 MUC6 PLOD2 STARD13 SRSF2 ZBTB6 RCC2 ATP5MF-PTCD1 NAALAD2 PDE1A ZNF300 IFT27 CCDC33 MYBBP1A KMT2B CRY2 SLC11A1 FOXF2 GIT1 MICALL2 BLTP1 ANKRD24 MYH13 PRSS48 GLP2R CAPN14 NIPBL IMPG1 PARD3 PRKCQ COLGALT2 CSPG4 EMB BARX1 TIMM10B NMT1 OTULINL INO80D VSTM1 TEX14 MORN5 ANKRD12 NAP1L3 NPSR1 CENPC TSGA10IP ZNF814 TXNRD2 SLC33A2 HJURP SGK2 CARD14 F13A1 MMP2 HCN1 REPIN1 MTCL1 ZFHX3 ARMC1 RRM2 DUOX2 SPHKAP C8orf58 AK7 DARS2 PADI3 RBM3 KIF1A KDM4C KDM4A SLC3A2 LRRC75A NEDD4L OR6C1 AARS1 DNHD1 RMP64 TM9SF3 RSPH3 SLC35E2B PCARE KLHDC4 TAGAP ZNF621 CNTNAP3B ENTREP3 GZMA NPR1 PCDH17 INVS SHROOM4 LPIN1 CCKAR ZNF362 RPS9 AHCTF1 AFF2 NDP CCNB2 SOX14 DDO LMAN1 NAP1L4 TLR5 CCDC69 IGDCC3 RFLNA ATP8A2 HACD4 DOCK10 FAAP100 PDLIM5 SH3BP5 DSP PEX1 PES1 NAA30 VWA2 DSG3 CLCN1 GRIN2C PLCG1 SLC4A3 ZNF608 GOLGA5 TWIST1 PFN2 SMYD2 DCLRE1C ZNF761 PCGF1 OR5J2 TNFRSF1A ACAP2 SLC36A4 PCYT1B GLT8D2 MARCKS DMRTB1 IMPA1 SLC9B1 SPAG1 TNS3 ELAVL3 TSGA10 RPSA2 ITGA6 PDE7A CFAP65 ANLN OR52K1 FBXO31 HDAC4 FAT1 DNAH1 ERAP1 LILRA2 PTPA LYST
